Gene lists read by software from the paper's tables and supplementary files (Rummagene). Names were converted to human gene symbols, whatever the organism studied; row order is not kept.

Genes (72): ABTB1 ACBD7 ACP7 ADAM29 AHNAK ALPK3 ARMCX4 ATAD2 BLTP3A BTNL2 C2 CAMK2B CCDC14 CCDC57 CFB CLIC6 CLK2 CLSPN COL6A6 CUL7 DHRSX DYM DYNLT2 EFHC1 EQTN FAAP100 FECH GGA1 GLP1R GPR157 GRIA1 GRIFIN HMGXB4 IL17C ILKAP ITM2B KDM6B KLF9 KRT32 KRT9 LIG3 LRRK1 LY6K MAOA MC1R MICAL3 MRM3 MUC4 NUCB2 OBSCN PARP8 PDE1B PLEC PPP1R15A PRDM2 RIGI RNF149 RNF213 RYR3 SACS SLC44A4 SLC6A9 SMC1B SSUH2 STRN3 SUN1 TCHH TNXB TSPAN10 TTLL3 ZFYVE28 ZNF629
Column: JVIM-36-1800-s002.xlsx-File_1b_-_Dominant-Gene_Names
Caption: to the case cat and homozygous, including only 1 missense variant in MTM1 (Table **S1**)  Table S1B Dominent  Click here for additional data file

Genes (63): ABTB1 ACBD7 ACP7 ADAM29 ALPK3 ARMCX4 ASIC2 ATAD2 BLTP3A BTNL2 CACNG2 CAMK2B CCDC14 CCDC57 CLIC6 CLK2 CLSPN COL6A6 CUL7 DHRSX DYM DYNLT2 EFHC1 FAAP100 GGA1 GLP1R GPR157 GRIA1 GRIFIN HMGXB4 ILKAP ITM2B KDM6B KLF9 KRT32 KRT9 LIG3 LRRK1 MAOA MC1R MICAL3 MOB3B MRM3 NARS1 OR5AU1 PARP8 PDE1B PLCB1 PLEC PPP1R15A PRDM2 RIGI RNF213 RYR3 SACS SLC6A9 SMC1B SPSB1 SSUH2 STRN3 SUN1 TSPAN10 ZFYVE28
Column: JVIM-36-1800-s002.xlsx-File_1b_-_Dominant-Gene_Names_1
Caption: to the case cat and homozygous, including only 1 missense variant in MTM1 (Table **S1**)  Table S1B Dominent  Click here for additional data file

Paper: PMC9511081
